Paper: PMC6438015
Gene lists read by software from the paper's tables and supplementary files (Rummagene). Names were converted to human gene symbols, whatever the organism studied; row order is not kept.

Column: 13148_2019_651_MOESM10_ESM.xlsx-Sheet1-TableS4_Expression_of_Candidate_Genes_Significantly_Associated_with_ERG_fusion_status
Caption: reported in a subset of tumors from the TCGA which were in the bottom **10**  Table S4. Expression of candidate genes significantly associated with ERG fusion status. (XLSX 18 kb)
Genes (14): ARSB CDKL2 COL14A1 CRACR2A DDIT4L EML1 GRAMD1B IGSF9B KCNQ3 MGLL RIPOR2 STXBP5L TAF4B VPS35L

Column: 13148_2019_Article_651.nxml--Gene; 13148_2019_651_MOESM14_ESM.xlsx-Sheet1-Table_S6_Analysis_of_candidate_gene_probes_in_an_independent_methylation_array_dataset_GSE73549; 13148_2019_651_MOESM13_ESM.xlsx-Sheet1-Table_S5_Association_of_Candidate_Gene_Probe_Methylation_with_ERG_fusion_status
Caption: well as its single proximal probe (Additional file 15: Figure S9, Table 5, Fig. **6**)  Univariate and multivariate logistic regression analyses for classification of prostate tumor vs normal prostate based on probe methylationASB2ETNK2MEIS2NRG1NTN1NUDT10SRPX
Genes (7): ASB2 ETNK2 MEIS2 NRG1 NTN1 NUDT10 SRPX

Column: 13148_2019_651_MOESM7_ESM.xlsx-Sheet1-Table_S2_Genes_exhibiting_both_significantly_increased_promoter_methylation_and_significantly_lowered_expression_in_CRISPR_TET2-KO_cells
Caption: is likely correlated with decreases in gene expression in cancer, especially in tumor suppressors [15–1**7**]  Table S2. Genes exhibiting both significantly increased promoter methylation and significantly lowered expression in CRISPR TET2-KO cells. (XLSX 26 kb)
Genes (380): ABLIM3 ACSBG2 ACTA2 ACTN2 AIFM2 ALDH1B1 ALOX15B ALOX5AP ALPP ALX4 AMPD2 ANKFY1 ANO1 ANXA6 AP5S1 APBA2 APOL1 APOL3 ARFGEF3 ARHGAP40 ARHGAP44 ARHGEF19 ARMC9 ARSB ASB2 ATP1A3 ATP2B2 ATP2C2 ATP8A2 B3GALNT1 B3GNT7 B4GALT7 BAALC BCAR1 BDNF BEND7 BMP3 BST2 C12orf43 C1QTNF1 C1orf115 C8orf33 C8orf88 CA7 CAMP CARD11 CASP4 CATSPER1 CCDC102A CCDC86 CCL25 CCN5 CCRL2 CD33 CDC14B CDC42EP1 CDH4 CDKL2 CDYL2 CEBPB CFAP157 CFAP161 CHLSN CHPT1 CHRNA2 CHRNB4 CHST3 CHST8 CHSY3 CLDN11 CLDN5 CMTM3 COL14A1 COL6A2 COL9A2 COPG1 COPS6 CORO1A CORO1B CPLX2 CPNE5 CPNE9 CPPED1 CPXM1 CRACR2A CREM CSMD1 CSPG4 CSRP1 CTHRC1 CUEDC2 CX3CL1 CXCL1 CYFIP2 CYP24A1 CYTH4 DAB2 DAP DDIT4L DENND2D DHRS2 DISP2 DMKN DNAH2 DNPH1 DPYSL4 EFHD2 EI24 EIF3L EIF4EBP1 EIF6 ELFN1 ELK3 EMILIN2 EML1 EMP3 ENG ERVMER34-1 ETNK2 ETV5 EXOG FAHD2A FAIM FAIM2 FBN1 FBXL18 FDPS FERMT1 FGFR1 FHAD1 FKBP1A FLI1 FLT1 FOSL1 FRMPD2 FSD1 GALNT12 GARIN1B GBX2 GCDH GCK GCNT1 GGACT GGT5 GLB1L2 GLIPR2 GMIP GNAO1 GOLGA8M GOLM1 GPR132 GPR143 GPR4 GPT2 GRAMD1B GRIP2 GRM4 GTF3C6 H4C5 HCK HDX HEYL HLCS HLX HMBS HMGB3 HOXA10 HRCT1 HTR1B ICAM2 ICAM3 IFI35 IFNL1 IFNL2 IFT22 IGDCC3 IGFBP6 IGSF9B IL16 INA INHBE INSC IQGAP2 IRAK1 IRAK2 IRF1 ISLR2 ITGA4 ITGB3 ITPR2 IVD JAM3 KANK3 KCNJ12 KCNJ15 KCNJ4 KCNQ2 KCNQ3 KIF17 KLK4 LAMB2 LAMC3 LANCL2 LBX1 LGALS3BP LGALS9 LHX6 LIF LPAR5 LRRC10B LZTFL1 MAL MAP6 MEFV MEIS2 METRN MLKL MMEL1 MOCS1 MPDU1 MRPL52 MTHFD1L MX1 MX2 MYDGF NCAM2 NCMAP NDUFB7 NECTIN3 NELL2 NFKBIA NID1 NKX2-1 NLGN1 NLRP3 NME2 NOPCHAP1 NPTX2 NPW NR2F6 NRN1 NTN1 NUDT10 NUDT16L1 NXPH3 OAS2 ODF2 OSBP2 PAEP PALM2AKAP2 PAPSS2 PCDHA13 PDE4A PDLIM2 PDPN PEMT PEX10 PEX5L PHACTR3 PHC2 PID1 PKIG PKN1 PLAAT4 PLCB2 PLCB4 PMP22 POLR2E PON3 POU2F2 PPCDC PPP1R9A PPP4R4 PREX1 PRLR PROCR PRR29 PSTPIP1 PTAFR PTGER1 PTGIR PTPRJ PTPRN2 PUF60 PUS1 RAB19 RAB42 RANBP17 RAPGEF3 RASGRF2 RASL10B RBCK1 RFC2 RFPL1 RGS17 RGS3 RGS7 RHOH RIC3 RIPOR2 RNF157 RPL36 RPL3L RPS6KA2 SACS SAMD13 SARDH SCYL1 SEMA3B SERPINA1 SERPINE2 SERPING1 SH2D2A SHISA4 SIL1 SLC16A9 SLC26A2 SLC2A10 SLC30A2 SLC39A4 SLC44A3 SLC4A3 SLC4A4 SLC52A3 SLCO4C1 SLFN12L SMS SMTNL2 SORCS3 SPARC SPDEF SPHK2 SPNS3 SPTB SRCIN1 SRPX SSC4D STMN3 STXBP5L SYNPO TAGLN3 TENM4 TGFA TGFB1I1 TGM2 TIE1 TLDC2 TM6SF2 TMEFF2 TMEM139 TMEM220 TMEM231 TNF TNIP1 TNS3 TOMM40L TRAPPC5 TRPC4 TRPV2 TSPAN11 TSPAN33 TSPYL5 TXNDC11 UBE2F UBXN11 UCN UCP2 UNC5D UNC93B1 VAV1 VOPP1 VPS25 WDR4 WFS1 WNT10B WSCD1 ZBP1 ZNF423 ZNF582 ZNF853
